Source: Rummagene, which extracts columns of genes from supplementary tables. Genes are given as human symbols even where the study used another organism, and not in the table's order.

Genes (5): PTPRC, FUT4, CD14, CD19, CD68
Column: 12882_2021_Article_2417.nxml--Marker; 12882_2021_2417_MOESM1_ESM.docx-0-Marker
Caption: and macrophages (CD68) were reduced in CSFs compared to NSFs (P < 0.05, Table **2**)  Urinary excretion of EVs carrying biomarkers of immune/ inflammatory cells in CSFs and NSFsCD45CD15CD19CD3CD14CD68CD138 + CD319

Paper: PMC8170929
